Paper: PMC7806263
Gene lists read by software from the paper's tables and supplementary files (Rummagene). Names were converted to human gene symbols, whatever the organism studied; row order is not kept.

Column: elife-59338-supp1.xlsx-Dataset-Panel
Caption: The dataset in **Supplementary file 1**  Evaluation scores for all the Marie Curie proposals (n = 75,624) analysed in this study.For each proposal, the total score for the Consensus Report (CR) and the respective scores given by reviewers in their Individual Evaluation Report (IER) are reported
Genes (5): CILK1 ENG ERVW-1 LIF UBXN11
